Paper: PMC2880427
Gene lists read by software from the paper's tables and supplementary files (Rummagene). Names were converted to human gene symbols, whatever the organism studied; row order is not kept.

Column: bcr2472-S6.xls-core_down_edge_weights-Additional_file_6_-_Interaction_confidence
Caption: Ten genes are not connected to either of the clusters using edge filter cutoff 0.**6**  Additional file 6A table listing the interaction confidence predicted by HEFalMp/Graphle between the core genes in each group (z-score >2)  Click here for file
Genes (21): CAMP, LTF, S100A12, DEFA1, TNFSF14, TOMM7, RPL36A, SOCS3, RPL7, PPBP, UBA52, CASP5, SNRPE, PLCB3, TXN, RPL6, AIF1, RPS25, CSTA, USP10, ATP5F1E

Column: bcr2472-S6.xls-core_down_edge_weights-Unnamed_1
Genes (19): LIF, GMFG, RPL6, RALBP1, RPL24, DEFA1, RPS25, SUB1, CASP5, LCN2, S100A12, RPL7, LTF, SOCS3, TOMM7, EHD2, UBA52, RGS2, CAMP

Column: bcr2472-S6.xls-core_down_edge_weights-Unnamed_4
Genes (38): DISC1, TARDBP, SLC66A3, TUFM, SRSF2, HLA-DMB, FDPS, FUBP1, ADSS2, SYK, PSME2, CAMK1, HNRNPH1, SLC71A2, ZSWIM8, PTGDR2, DERA, PHKB, OGT, CMAS, NDUFS1, SGSH, PSEN1, PDHA1, LAIR2, TERF2IP, PMVK, UQCRFS1, GOT2, TOR3A, MAD2L1BP, ACAT2, NELL2, GHITM, WWP1, DAPK3, SULT1A3, TPP2

Column: bcr2472-S6.xls-core_down_edge_weights-Unnamed_5
Genes (46): NUP50, PDHA1, NDUFS1, SLC71A1, PTGDR2, RRAGA, SYK, SRSF2, ABT1, MFN2, MBTPS1, SLC39A7, CAMK1, GHITM, MAP4K2, NDFIP1, TARDBP, FDPS, MSH6, TPP2, HNRNPH1, NDUFV3, AREL1, MAD2L1BP, HSPA4, ACAT2, TOM1L2, COG5, TUFM, DISC1, TNFAIP2, MFNG, FUS, TERF2IP, TFG, MLX, PIAS2, FGD2, LAIR2, RNH1, CMAS, ADSS2, OGT, GOT2, SNX15, SLC66A3
